Paper: PMC11258360
Source: Rummagene, which extracts columns of genes from supplementary tables. Genes are given as human symbols even where the study used another organism, and not in the table's order.

Column: 41467_2024_50178_MOESM6_ESM.xlsx-Figure_4-Unnamed_1
Genes (642): AIRE, AKTIP, AMFR, ANAPC11, ANKIB1, AREL1, ARIH1, ARIH2, ARK2C, ASB1, ASB10, ASB11, ASB12, ASB13, ASB14, ASB15, ASB16, ASB17, ASB18, ASB2, ASB3, ASB4, ASB5, ASB6, ASB7, ASB8, ASB9, ATXN3, BAHD1, BAP1, BARD1, BAZ1B, BAZ2B, BFAR, BIRC2, BIRC3, BIRC6, BIRC7, BMI1, BRAP, BRCA1, BRCC3, BRPF1, BRPF3, BTRC, CACUL1, CALCOCO2, CAND1, CAND2, CBL, CBLB, CBLC, CBLL1, CBLL2, CCL20, CCNF, CDC34, CGRRF1, CHD4, CHD5, CHFR, CISH, CNOT4, COP1, COPS5, CUL1, CUL2, CUL3, CUL4A, CUL4B, CUL5, CUL7, CUL9, CXXC1, CYLD, DCUN1D1, DCUN1D2, DCUN1D3, DCUN1D4, DCUN1D5, DPF1, DPF2, DPF3, DTX1, DTX2, DTX3, DTX3L, DTX4, DZIP3, EEA1, FBH1, FBXL12, FBXL13, FBXL14, FBXL15, FBXL16, FBXL17, FBXL18, FBXL19, FBXL2, FBXL20, FBXL22, FBXL3, FBXL4, FBXL5, FBXL6, FBXL7, FBXL8, FBXO10, FBXO11, FBXO15, FBXO16, FBXO17, FBXO2, FBXO21, FBXO22, FBXO24, FBXO25, FBXO27, FBXO28, FBXO3, FBXO30, FBXO31, FBXO32, FBXO33, FBXO34, FBXO36, FBXO38, FBXO39, FBXO4, FBXO40, FBXO41, FBXO42, FBXO43, FBXO44, FBXO46, FBXO47, FBXO48, FBXO5, FBXO6, FBXO7, FBXO8, FBXO9, FBXW10, FBXW11, FBXW12, FBXW2, FBXW4, FBXW5, FBXW7, FBXW8, FBXW9, FSD1L, G2E3, HACE1, HECTD1, HECTD2, HECTD3, HECTD4, HECW1, HECW2, HERC1, HERC2, HERC3, HERC4, HERC5, HERC6, HLTF, HR, HRC, HUWE1, INTS12, IRF2BP1, ISL1, ITCH, JADE1, JADE2, JADE3, JOSD1, JOSD2, KDM1B, KDM2A, KDM2B, KDM5B, KDM5C, KDM5D, KDM7A, KMT2B, KMT2C, KMT2D, KRTAP5-9, LGR6, LMO7, LMTK3, LNX1, LNX2, LONRF1, LONRF2, LONRF3, LPXN, LRSAM1, LTN1, MAP3K1, MDM2, MDM4, MEFV, MEX3A, MEX3B, MEX3C, MEX3D, MGRN1, MIB1, MIB2, MID1, MID2, MKRN1, MKRN2, MKRN3, MLLT10, MLLT6, MNAT1, MPND, MSL2, MTF2, MUL1, MYCBP2, MYLIP, MYSM1, NCCRP1, NEDD4, NEDD4L, NEURL1, NEURL2, NHLRC1, NLRC5, NOAZFP, NSD1, NSD2, NSD3, OBI1, OIT3, OTUB1, OTUB2, OTUD1, OTUD4, OTUD5, OTUD6B, OTUD7A, OTUD7B, PAAF1, PAN2, PARP11, PATZ1, PCGF1, PCGF2, PCGF3, PCGF5, PCGF6, PDC, PDZRN3, PDZRN4, PEX10, PEX2, PHF1, PHF10, PHF11, PHF12, PHF13, PHF14, PHF19, PHF2, PHF20, PHF20L1, PHF21A, PHF21B, PHF23, PHF3, PHF5A, PHF6, PHF7, PHF8, PHRF1, PJA1, PML, PPIL2, PRICKLE1, PRICKLE2, PRICKLE3, PRICKLE4, PRKN, PRPF19, PRPF8, PSMD14, RAB40A, RAB40AL, RAB40B, RAB40C, RAD18, RAG1, RAPSN, RBBP6, RBCK1, RBX1, RC3H1, RC3H2, RCHY1, RFFL, RFPL1, RFPL2, RFPL3, RFPL4AL1, RFPL4B, RFWD3, RING1, RLIM, RNF10, RNF103, RNF11, RNF111, RNF112, RNF113A, RNF113B, RNF114, RNF115, RNF121, RNF122, RNF123, RNF125, RNF126, RNF128, RNF13, RNF130, RNF133, RNF135, RNF138, RNF139, RNF14, RNF141, RNF144A, RNF144B, RNF145, RNF146, RNF148, RNF149, RNF150, RNF151, RNF152, RNF157, RNF166, RNF167, RNF169, RNF17, RNF170, RNF175, RNF180, RNF181, RNF182, RNF183, RNF185, RNF186, RNF19A, RNF19B, RNF2, RNF20, RNF207, RNF208, RNF213, RNF214, RNF215, RNF216, RNF217, RNF220, RNF222, RNF24, RNF25, RNF26, RNF31, RNF32, RNF34, RNF38, RNF39, RNF4, RNF40, RNF41, RNF43, RNF44, RNF5, RNF6, RNF7, RNF8, RNFT1, RNFT2, RSF1, RSPRY1, RUFY1, SCEL, SENP2, SH3RF1, SH3RF2, SHPRH, SIAH2, SKP2, SMURF1, SMURF2, SOCS1, SOCS2, SOCS3, SOCS4, SOCS5, SOCS6, SOCS7, SPSB1, SPSB2, SPSB3, SPSB4, STAMBP, STAMBPL1, STUB1, SYTL3, SYTL4, SYVN1, THNSL2, TNFAIP3, TOPORS, TRAF3, TRAF4, TRAF5, TRAF6, TRAF7, TRIL, TRIM10, TRIM11, TRIM13, TRIM14, TRIM15, TRIM17, TRIM2, TRIM21, TRIM22, TRIM23, TRIM24, TRIM25, TRIM26, TRIM27, TRIM28, TRIM29, TRIM3, TRIM31, TRIM32, TRIM33, TRIM35, TRIM37, TRIM38, TRIM39, TRIM4, TRIM40, TRIM41, TRIM42, TRIM43, TRIM43B, TRIM45, TRIM46, TRIM47, TRIM48, TRIM49, TRIM49B, TRIM49C, TRIM5, TRIM50, TRIM51, TRIM51G, TRIM52, TRIM54, TRIM55, TRIM56, TRIM58, TRIM59, TRIM6, TRIM6-TRIM34, TRIM60, TRIM61, TRIM62, TRIM63, TRIM64, TRIM64B, TRIM64C, TRIM65, TRIM67, TRIM68, TRIM69, TRIM71, TRIM72, TRIM73, TRIM74, TRIM77, TRIM8, TRIML1, TRIP12, TSG101, TTC3, TULP4, UBA1, UBA3, UBA5, UBA6, UBA7, UBE2A, UBE2B, UBE2C, UBE2D1, UBE2D2, UBE2D3, UBE2D4, UBE2E1, UBE2E2, UBE2E3, UBE2F, UBE2G1, UBE2G2, UBE2H, UBE2I, UBE2J1, UBE2J2, UBE2K, UBE2L3, UBE2L6, UBE2M, UBE2N, UBE2NL, UBE2O, UBE2Q1, UBE2Q2, UBE2QL1, UBE2R2, UBE2S, UBE2T, UBE2U, UBE2V1, UBE2V2, UBE2W, UBE2Z, UBE3A, UBE3B, UBE3C, UBE4A, UBE4B, UBL3, UBL4A, UBL5, UBOX5, UBR1, UBR2, UBR3, UBR5, UBTD1, UBTD2, UCHL1, UCHL3, UCHL5, UCK2, UEVLD, UFD1, UHRF1, UHRF2, UNK, USP1, USP10, USP11, USP12, USP13, USP14, USP15, USP16, USP17L2, USP18, USP19, USP2, USP20, USP21, USP22, USP24, USP25, USP27X, USP28, USP29, USP3, USP30, USP31, USP32, USP33, USP34, USP35, USP36, USP37, USP38, USP39, USP4, USP40, USP42, USP43, USP44, USP45, USP46, USP47, USP48, USP49, USP5, USP50, USP51, USP53, USP54, USP6, USP7, USP8, USP9X, USP9Y, USPL1, VCPIP1, VPS11, VPS18, VPS41, VPS8, WDR24, WDR59, WDSUB1, WRN, WSB1, WSB2, WWP1, XIAP, YOD1, ZFAND5, ZFAND6, ZMYND11, ZNF185, ZNF547, ZNRF1, ZNRF2, ZNRF3, ZNRF4, ZRANB1, ZSWIM2
